Source: Rummagene, which extracts columns of genes from supplementary tables. Genes are given as human symbols even where the study used another organism, and not in the table's order.

Genes (325): INSIG1, FEN1, CHCHD2, UNC119, TRPM6, C19orf53, RPA1, ERP29, SSPN, PHF23, IL6R, UMPS, CCL3L1, LRRTM3, EHD4, MMRN2, CHLSN, SVBP, PPP1R7, LRRC32, LRPPRC, FANCB, FCGR3B, IRF9, SYNE1, YPEL3, MACROH2A1, ZBTB12, NR2C2AP, RASGRP3, PTGER2, TNFRSF9, CARNS1, CXCL17, HIVEP1, LRRC75B, FBXL12, RNF130, ADCY6, KRT19, FASTKD2, TRIAP1, CCDC149, GPR18, CXCR6, EPHA1, H3-3B, CDC123, NR1D2, IRF2BP2, OTOP1, ACAP2, PNCK, MBD2, SLC25A28, NALF1, ACTR6, DAPL1, IRF1, HELB, TUBA3C, ARRDC4, RCSD1, ETFA, APLNR, BASP1, HABP4, GLIPR1L1, PDE11A, ATP1B3, GSTA4, DPEP1, SQOR, PLXDC2, CHD1, KLRC2, TMEM41B, PDS5A, PPM1E, MGAM, PITHD1, PTRH1, LPXN, SYNJ1, GOLM2, TOP3A, PBX1, PEX39, AIM2, RNF169, TIAL1, ARHGEF18, ANP32B, PTPRJ, SLC41A2, BCL2A1, IL21R, IZUMO4, CDC42SE1, NAP1L2, RIPOR2, DDX60, TNFRSF1B, RPS6KA2, PDXDC1, PRICKLE3, FCGRT, LTN1, CTSC, CREB3L2, TRIM38, NRP2, IGF1R, LGMN, TTC4, CENPF, RAD21, MRPL58, TP53I13, VARS1, CHRNA2, SHMT1, RAB26, TREM2, CDC42BPB, RNF2, ARF6, IK, UBL3, NPPA, NFKBIZ, TRIM36, PIWIL4, MUTYH, MEOX1, CAMTA2, SMCO3, HCK, SIRAL2, DUSP12, WASL, PTTG1, ALDH1L1, CDH20, KHK, DES, BHLHE40, ZNF85, RNASE6, CENPE, ATG12, DOCK7, RPIA, MRPS6, HIVEP2, CXCL11, MCAM, DHRS3, MGAT2, PXDC1, NYNRIN, DTNBP1, AHR, INPP5B, WNT3A, ZC3H14, TBC1D22A, LSR, SMARCD1, APMAP, MAPK15, ARL6IP4, EPC1, HLA-G, CHCT1, APLP2, TMEM64, KSR2, SOX6, IL1RN, CDC73, OAS2, OGFRL1, MXD3, CTNNB1, RBM3, ZGRF1, CCL17, NDUFAF8, PRKAG2, THY1, CITED2, CYBC1, PCLAF, PPP1R16B, EGR1, THOP1, CNKSR3, H4C4, RASSF4, PMP22, HSPB1, IL21, IL5RA, SYNGR3, GAPDHS, IQCK, CD24, GPR12, BMAL1, GRINA, ABHD17C, PPP1R27, ZFYVE19, TARDBP, MTRES1, FBN2, POC1A, EDN1, PRG2, HLA-C, RRS1, PARP14, CACNB4, GSKIP, IZUMO1R, ADGRL4, XAF1, CYSLTR2, SLC39A1, ABHD15, TGFBR1, PXMP2, C9orf85, OPTN, TPM1, SP140, HLF, STK26, FAM186A, TMEM185A, RADX, P2RY13, R3HDM1, TMEM106B, CYP4X1, POLR1B, SEC61A1, TAGAP, RAPH1, MAFF, PLEKHA1, HELLS, MOBP, PSRC1, MX2, LINS1, RNASE13, LCOR, DNAJC1, ATP6V0B, TGFA, PTPRH, LRMDA, FASTK, N4BP2, TUBGCP4, MVB12B, AGT, WARS1, PRC1, IFNG, SLC25A32, FCGR2B, DBT, TMEM185B, BHLHE22, COPS7A, VCPIP1, KEAP1, RHOC, TOM1L1, VILL, OGFOD3, TAB2, CLPP, ATAD5, TRIML1, H1-0, HSPA4L, GUF1, CLDND1, MEAK7, ANKHD1, TPP1, FBL, SAMHD1, CPA5, EGR3, ANLN, TTL, C1orf210, IL13, ABCB11, CACNA1S, GOLGA6L2, ITGB6, CYTH3, NRSN1, PRELID3A, GCM2, FAM174B, GFI1, RYK, IL1R2, KPNA1, STBD1, FMOD, EIF4G2, SPATA19, ATP10D, GIMAP7, EIF2S2, JADE1, SLC16A9
Column: 41467_2021_22975_MOESM7_ESM.xlsx-4_Genesets_used-Unnamed_57
Caption: the core eTreg cell genes, including BATF, CCND2, CCR8, TNFRSF18, and VDR, (Supplementary Data **4**)  Supplementary Data 4

Genes (320): TOR1AIP1, CHCHD10, CLYBL, STYX, YAE1, GTPBP2, RRAGD, ICOSLG, UBE4B, DOCK7, SOCS1, CCR9, TAF8, PIK3C2B, ANKRD49, ZNF480, PAIP2, NDRG1, TDRD6, DSCC1, QPCT, DLX4, FAM185A, SGTB, CTDSP2, NOTCH2NLA, GRIPAP1, SLC6A6, ANKFY1, CASS4, CSF1, ESYT2, ING4, FAM162A, SLIT1, TCF23, ITGB3, COX7B, PDE6B, SOX4, LAMC1, CARMIL3, SH3BGRL, SNRK, FOSL2, PNPLA8, KISS1R, ZEB1, ELP5, FNTA, ABI3, OSBPL8, FOXP1, B9D1, OAS2, PRDM15, PURB, ZBTB11, HIF1A, TOB2, DCAF4, PARP14, PRKCZ, GZF1, TRMT1L, LHFPL2, CTNNA1, PLD1, RAD54L, PPA1, TIMM8A, CRACDL, ABI2, EPHB6, DNAJC15, SYNE1, FAM8A1, ORMDL1, KLC1, TRIM16, RBMS2, IL17RE, GIMAP5, CORO1C, SP1, A4GALT, PLXDC1, AVEN, CCNA2, CCL2, ATP5ME, MTHFD1, COA6, SOCS6, HSP90AB1, PWP1, PNP, SPRY4, WDHD1, CCL3L3, UBE2L6, HSPB9, RHOG, SNRPD1, NIFK, S100PBP, MAGI1, ZNF282, CD81, PLEK2, RFXAP, BID, PARD3, SKA1, SOCS5, RSPH3, AMMECR1, RERE, RHBDL2, ANAPC1, ILDR2, DEDD2, ZNF35, PLLP, SLC12A7, MYH9, JDP2, GPANK1, RGS2, SNX9, H1-10, KCNN4, COPRS, PIM2, DYNLL2, ST3GAL2, GPR68, RNF207, CCDC22, CD86, TECPR1, RASSF2, C3AR1, NDUFAB1, CD48, NFKB2, ITGB1BP1, CXCR4, TMEM63C, ANXA1, ENTPD5, TGIF1, SH2D4B, TEP1, GLRX3, MTM1, IL27RA, TMC8, SRGAP2, RGS9, CCNE1, CELSR1, RNPEP, GTPBP6, CXCR6, RNF130, TBC1D1, GPX8, SVOPL, RPTOR, CEP20, KDM3A, LPCAT3, NDUFA13, CNKSR3, PCTP, ARHGAP1, DARS1, SNTG1, EGR3, GET4, GZMM, FAM20A, NATD1, CDC25B, NQO2, RNF114, DYRK2, PHF21B, GSDMC, RAPH1, S1PR1, HECTD4, GNAS, ZNRF1, NF1, UBR7, PRIM1, C10orf95, DCAF12L2, SP140, DDX54, TMEM150A, TMEM259, ATXN7, AMOT, RRP1, IFT80, NFIX, PLEKHB1, C18orf54, SCGB1A1, EIF4EBP1, LRIG1, SV2C, TNFRSF1B, CLSPN, RPL6, TIPE3, TRMT6, CLDN12, FAM241A, CHCT1, KCTD6, HAUS2, ROM1, PIGO, UCN, TRIP6, MAVS, CPAP, ZNF420, MBP, C1orf105, PELI1, EIF1AD, H1-2, DPY19L1, PTRH1, HNRNPU, CDK14, ETFB, ADCY6, ATP8B4, STX18, CYP2C19, CD300LF, ZPBP2, TNFAIP6, GIMAP1, BATF3, SCAMP1, CALCOCO1, SSTR3, SIRPG, GFOD2, INF2, PLEK, COX19, ARHGAP18, RTP4, MICU3, CPPED1, GYPC, FAM219B, CCDC82, PDIA6, GTF2E2, G2E3, PKHD1L1, SRSF1, H1-8, CFHR1, TTC33, IFITM2, ERBB3, CRYBB2, TBCA, ANP32E, ADRB2, GADD45B, BTC, YLPM1, IL6R, CRACR2A, DRC5, OGDH, PLD3, CERS3, ADAR, ZNF446, ATP8A1, TOMM22, IL9R, SDR9C7, TRAM2, PLXNB1, SF3A1, GPSM2, TBX6, PRDM2, PPP1R8, SNAI1, TELO2, SLAMF8, AXIN1, CEP97, CD2, ST3GAL1, IRS4, INPP5A, FRZB, EXOSC2, MUSK, CDCA5, DAPP1, SPOP, MAN2B1, DDX28, APBA1
Column: 41467_2021_22975_MOESM7_ESM.xlsx-4_Genesets_used-Unnamed_58
Caption: the core eTreg cell genes, including BATF, CCND2, CCR8, TNFRSF18, and VDR, (Supplementary Data **4**)  Supplementary Data 4

Genes (320): UBR3, MYC, SLC43A1, UBE2U, UXT, KLHL26, CEACAM1, GNB1, CARS1, RRS1, SAT1, MLPH, CAPNS1, RGS9, PER3, MAGI3, BHLHE40, ITGB8, GTF3C6, ACVRL1, SPN, HECA, NPLOC4, ODC1, PTGES2, ZNF510, TRIP12, CTSH, TMEM70, KDM6A, LSM6, INPP5F, TM7SF2, ID2, DAZAP1, SART1, TCF7, PNPLA5, ARMH3, CCS, TRAFD1, CAP2, ATP6V0A2, TRPS1, EIF1, IST1, TPM1, TKT, ITGAE, TFEB, FAM107B, SLC12A7, GATAD2B, IRF8, FOS, GPRASP2, CCRL2, ZFP36, ZDHHC2, TRAPPC6B, NBR1, CDC25C, STAG1, TASOR, TRAM2, CHD7, HNRNPH3, P2RX1, TLX2, RBP1, CORO6, OPN3, TNFSF9, CNPPD1, PPAT, TBL1Y, TNFSF14, PIAS2, CDCA7, ASB13, TENT5A, CMKLR1, GEMIN6, ABCC2, SCAI, STOM, NCEH1, BAIAP2L1, SLC41A2, AHNAK, ABCB1, TNF, LHX2, COBLL1, PALLD, CCL4, FAAP100, KRABD3, ADGRE5, ACAP1, E4F1, ASMT, STRN, PDK1, IFI16, CRIM1, BDP1, MAP2K6, SLC66A2, SLC41A1, SMURF2, KRT31, LIX1L, PAM, MRPL12, RGS12, ACOT7, TCF7L2, ABHD3, PROK2, ZNF177, CECR2, NR1I2, TSPAN9, TNFAIP2, TTC12, CCDC86, SESTD1, TRAM1L1, PRR29, PCNT, ADNP2, SPACA1, DENND2D, CDC14B, NDUFC1, ELF4, CCDC85C, H2BC3, OAS3, MAN2B1, STIL, GIMAP1-GIMAP5, SALL4, NFIL3, BCLAF1, CASP1, OSBPL7, AXIN2, P4HA1, GABRR2, EXOSC7, EIF1AY, IGFBPL1, ZNF43, ZG16, MYO6, MPPE1, B4GALT5, MRPS28, AMIGO2, NCF4, HIVEP2, TKFC, MICU3, SLC25A25, SLC10A2, KHK, LMNB1, SLC12A2, ST8SIA6, SRSF7, OGFR, NXPE4, PKHD1, COASY, LCMT2, UXS1, RRAD, RMND5A, TECRL, TREML4, KRTAP12-2, STK17B, ISG20, THAP11, NUDT9, TTLL1, SPINT2, CDKL2, PIGG, CAPN9, CDK5RAP1, PBDC1, DHTKD1, SUCLG1, HGSNAT, SV2C, SGO2, OXA1L, TAF4B, NSUN2, ALS2CL, TRIM14, WHRN, SOHLH1, SELENOF, CEP128, RNF149, ANXA1, ZNF22, ELOF1, WDR6, GK, ITGB5, HIGD1B, RBM25, PDE4A, UBE2J1, ADARB1, GLCCI1, YWHAE, FNDC10, PLBD1, DLEU7, POLA2, PIM2, FKBPL, MAFF, CDKN1A, CD38, SYTL3, NDRG1, PKIG, VAV3, DHX40, SEC61A2, HOXB9, FXYD5, TOP1, SNRPD3, EFNA1, LIG1, C17orf75, CD320, MDFIC, VMA22, CST7, RPA1, SFMBT2, CSF2RB, TDRD7, BTLA, E2F7, CXCR3, RPS27L, TFAM, KEAP1, LTF, ARPIN, BRD9, TMEM67, WDTC1, IRF1, NELFCD, SLC25A18, AXL, EOMES, EMC7, ZNF503, SLC6A18, KCTD12, NT5C1A, KIF18B, CD200, GLIS1, BZW2, ZNF395, BAIAP2, TRAT1, PAIP2, CREM, TM9SF2, MXI1, KIF5C, IL2, INPP5D, TYMP, ADAMTS6, CLDN3, ITCH, ARMCX2, SLC16A8, TTC3, NOP53, RNF186, SCD, GCH1, GOLGA3, BDH1, ABI3, SNN, SLPI, BICRAL, C3orf70, PRLR, ATP6V1G2, RUMY1, SLC3A2, RPLP0, ZNF326, SCNN1G, DENND11, CCR4, SMPD4, SUCO, KDELR2, RNF130, CD47, COMMD8
Column: 41467_2021_22975_MOESM7_ESM.xlsx-4_Genesets_used-Unnamed_59
Caption: the core eTreg cell genes, including BATF, CCND2, CCR8, TNFRSF18, and VDR, (Supplementary Data **4**)  Supplementary Data 4

Genes (318): GIMAP7, YPEL4, RBL2, WDR82, MKNK2, SUCNR1, MYO16, PDZD8, ATF6, HSP90AB1, ST3GAL2, RAB3IP, GPR20, EPC2, UTP15, MRPL13, UHRF2, RNASE4, LMO2, SPTB, DSE, LPP, FANCE, SCD, TNFSF12, WDR76, PHF10, ZNF205, BLTP1, C8orf58, RFC3, GABARAPL1, CXCL10, CTH, RAP1GDS1, LYPD6B, STK36, GMPR2, CENPH, ELMOD1, MORC2, ASF1B, BMPR2, TLR9, IFITM1, SOCS3, PDIA5, PMP22, SLC8B1, WIPF3, SLC25A25, STAT3, TMEM39B, HAAO, MACF1, LDLRAP1, CTNNA1, BCL2L11, TOM1, SIGLECL1, CAMSAP1, H3C2, CDT1, LOXL1, IL1R1, NELFB, FOXM1, TIGD3, MBD3, ABRAXAS1, MIER3, CDC42SE1, IL18R1, TLCD1, CAPN2, ITPR3, SGSH, IL17F, POU2AF2, HCN3, VIPR2, TEKT2, BACE2, CSTB, SH3KBP1, OPN1SW, ZNF317, PDIA3, PLK4, CDCA8, IRF8, LRRC75B, BHLHE40, PAGR1, NUSAP1, C9orf40, SLC35E4, RAB27A, OTX1, BANF1, KLHL35, RCC2, HSPD1, NIP7, ANXA8, CTLA4, HDAC7, MPZL2, SARAF, ZFYVE21, SETD7, RFX5, SHFL, ZBTB8A, RPS19, STRN, PAXX, CCS, CREM, TLE5, PDE6B, NREP, MICALL1, UBE2U, TMEM115, FRY, CTDSP2, HADH, PEX2, FNDC11, RASA3, HBS1L, NUDT22, DRC9, TRAT1, REXO5, STRN3, PPME1, C15orf40, DMAC2L, TMEM185B, ACP5, DNAJA1, ARSB, S1PR4, KCNMB4, TXNIP, PTPRJ, UBE2D1, SMG8, TBC1D16, TMEM212, CEP55, TMEM120A, UTP20, TMPRSS13, TRIML1, MTFR1, TOB2, TNFRSF4, MAGEC1, IL23A, PREPL, MRPL42, ISG15, THBS1, EVI2A, TEX30, DGKE, TAGLN2, KLHL26, SLFN12L, BARD1, PCBP1, LAS1L, OSBPL11, TAF15, FUCA2, AP4E1, PRKAR2A, GPM6B, BEST2, SEC62, PON3, ALDH3A2, CRMP1, ABTB2, EPB41L2, COXFA4, PCDHB6, CTSC, BMP7, TMED10, MMS22L, ILF3, IFNGR2, EML6, GFUS, GPR15, MX2, MRPL35, STARD7, PARP8, TDRP, LRG1, COMMD4, ST8SIA4, DECR1, NEMF, SFRP2, CCSER2, CETN3, ITGB8, EGR1, SLA2, TPSAB1, NR1D2, THEM6, AOPEP, GOLIM4, SCYL1, PLA2G10, SIPA1, KIF26B, ALPK2, KAZALD1, STXBP2, COQ8A, LEPROT, ATP6V1B1, RDH12, GUK1, MED6, CYP4F22, LEPROTL1, MCL1, ENPP1, GEM, PTK6, SLC30A1, HSD11B1, SNX18, CCNB2, VAMP8, TRIO, TREML2, EPSTI1, PTPRCAP, ANAPC11, SLFN13, NOP58, C12orf42, IGFL2, DBNDD2, SLC4A3, GATA1, GPR37, DDX24, KANK3, ZC3H3, ABHD5, TRMT10A, SLC17A6, CD36, RTF1, EFCAB14, RNF130, KLRC2, PML, EMC4, CIMAP1A, CPLX1, CDC42BPB, LAPTM5, C20orf202, IL1R2, SMAP1, TMEM51, MELK, NME1, ATP6V0A2, PLEKHO1, TMEM37, MTERF4, HSD17B7, ZBTB14, SERPINE2, ST14, PPP1R3B, MYH6, PMM1, KRT10, VCP, ZNF362, GKAP1, DCTN5, SSH3, SCML1, ABI3, AKR7A2, PRDX5, GSN, GIMAP1-GIMAP5, CHLSN, AQP3, SLC29A3, CLSPN, LCP2, BOLA3, SACK1F, FAM171A2, PIAS1, NR4A2, PRPS1, TCN2, EFCAB9, GZMH, SLC67A1
Column: 41467_2021_22975_MOESM7_ESM.xlsx-4_Genesets_used-Unnamed_60
Caption: the core eTreg cell genes, including BATF, CCND2, CCR8, TNFRSF18, and VDR, (Supplementary Data **4**)  Supplementary Data 4

Genes (323): SELENOF, PDE4A, ZC3H12D, P2RY14, CLDN12, ULBP2, P2RY6, SATB1, HK2, KMT2C, MYOT, FMO5, CA8, OGFOD3, SLC2A4RG, RNF146, SNX5, MYRFL, TANK, RHOU, CTNNAL1, CENPP, MFSD12, GSK3B, SLC16A6, ACTC1, PAPSS2, OAT, MRPS24, TUBB, UGCG, MTSS1, ITGA4, PGM5, UBR3, HHIPL1, WHRN, IFNA1, MPPE1, RFXAP, ZSCAN29, SCP2D1, KANK2, C19orf53, PLEKHO2, ARL5B, RNF19B, RARS1, ACP5, ADPRH, DEPDC1, CDC45, SPTSSB, MS4A4A, SPICE1, FDXR, CNR2, UTP11, RBMS3, PDE10A, CYP20A1, ZNF184, CDK1, KMO, KRTAP19-3, LMAN1, TEC, GUCY1A2, ATP1B2, EDF1, TRIM31, PRDX6, LDHB, ATOSB, NDUFA7, METTL13, GYS2, ETS2, NCBP2AS2, S1PR5, PROM1, URB2, GAS6, MAGI3, SMARCAL1, CARMIL3, POC1A, INPP5F, FAM3C, UBE2S, NDUFB2, HNRNPC, GM2A, SNRNP25, TM2D1, MARCKSL1, TMEM106C, AMOT, PUM2, P4HA3, BZW2, CLTA, BTNL2, DRICH1, NNT, NSG2, CD101, N4BP1, CAV1, CDR2, IL9R, TUSC2, THY1, SLC15A1, ICA1, PUS7L, METTL6, ALMS1, LRRC17, COQ8A, ABCB7, GNAI2, PHKB, SLC41A2, DOK2, VSNL1, EFHD2, NSFL1C, TARS3, PXMP4, VAMP2, EIPR1, PRSS58, ALCAM, NR6A1, PRUNE1, TIPE2, CDH24, METTL9, FADS2, ZMYND10, DYNLL1, MYH10, SLC25A24, CHRNA1, SLC28A2, PPP1R17, SERPINB3, FXYD5, SYK, PIBF1, TGFB3, CCR6, MTF2, LRP12, BCL2, TRIM46, CRELD2, PRR29, RNF157, KCNV2, JAG2, HRCT1, PREX1, KALRN, NHSL3, CALCOCO1, DLL1, NDFIP1, RXRA, CCDC107, IER3, DOCK3, MELK, DNAI4, CSNK2A2, PEX11B, MTREX, ASXL1, PLEKHF1, EML6, SIGMAR1, TDP2, ARMCX3, SKIL, TSEN15, SIDT1, DLD, MED11, NHERF2, IGFLR1, C19orf38, CBARP, CHST2, GZMB, FARSB, ASAP2, NDUFAF4, GABARAPL1, SP100, RNPEPL1, DGCR2, GRK5, FRRS1L, NHLRC3, TMPRSS13, PGM2L1, VEZF1, SLC7A11, PLCG2, MAPK10, ZDHHC23, ZBTB1, PLA2G12A, OGFRL1, EMC4, TMEM208, DYNC1H1, TRIM55, TSPO, AHI1, TSTD2, USE1, GBP6, FZD5, FBXL4, TPR, SLC66A3, TRIM16, CASP8, H4C2, PLAAT4, TMEM26, MSH2, CPSF6, GINS1, ANXA2, ADAM7, C1QTNF7, AQP5, SAMD9L, IFI44, TMPRSS6, PIK3AP1, NSD1, TFRC, CRX, OXSM, IFIT5, CORO1B, GDF2, GFI1, PRKACB, SRGN, TRIB3, NDUFA3, SNX15, SC5D, SYT11, CAMP, DCUN1D4, DCP1B, NASP, WDR3, MX2, KRTCAP3, FASTKD4, ADAM9, DLG3, RUMY1, KCNH2, FBLN5, CLSPN, GGH, HAUS6, RNASE4, ECM1, PGC, WDR82, TMEM229B, IL1R1, UQCRHL, FOCAD, MYL10, C15orf62, PNP, NTNG1, TMPRSS2, ENTPD1, LRRC57, EEIG1, IL2RA, BPI, FBP2, TGIF1, KANSL2, CTSC, PPP1R21, ESS2, CKS2, OTUD1, SHE, HYPK, IFI35, CD24, BCL7C, DBI, PTGER2, LYZL4, KLHDC4, GIMAP4, MFSD6L, CLEC7A, SMARCD2, LAMP3, CETN1, ELL2, TSFM, RTP4, VILL, DESI2, CENPS, PSTPIP2
Column: 41467_2021_22975_MOESM7_ESM.xlsx-4_Genesets_used-Unnamed_61
Caption: the core eTreg cell genes, including BATF, CCND2, CCR8, TNFRSF18, and VDR, (Supplementary Data **4**)  Supplementary Data 4

Genes (327): NAA15, CEPT1, DTX3L, PBK, GCA, MATCAP2, TMEM115, PALLD, CD244, IRF9, NFKBIZ, SGK1, IL11RA, BCCIP, NR1H3, DCST1, MGAT1, SLC43A3, DNA2, WWP1, AHR, CARHSP1, FKTN, ZFYVE16, CUTA, MTUS1, PHLDA1, GUCY1A1, RAB8B, C1R, TRAF6, PRKCSH, EVI2A, VPS50, NT5C3A, IAPP, POLG2, HINT1, GADD45B, XPO7, CXCL10, RBCK1, NALF1, MYO3B, NELFE, PRKCB, SPEF2, IKZF2, RALGPS1, S100A8, USP18, ANXA6, ZNRF1, PTPRA, POU2AF1, GNG12, SLC25A51, CTTNBP2NL, TOR1AIP2, CD274, RREB1, VRK2, CD74, BASP1, CISD2, ETV3, JUP, PSMD6, INHBA, POLD1, ICOS, SYPL1, LAPTM5, GSTA4, USP14, PIK3AP1, CALCRL, RHOC, CCDC117, PPP1R21, MANBA, EPG5, PTPN22, RASGRP2, STC2, RNF144A, CHI3L1, TSPAN32, AMPD3, SLFN12, OLIG2, PDLIM1, TSR3, SYNPO2, POLR1A, CD58, B3GLCT, PREX1, CIMIP7, HTR1F, DDHD1, GBP3, CACNA2D1, VAMP2, MAPKAPK3, AMIGO2, CITED2, ZNF281, AARSD1, PJA1, DNAJC12, MICU3, AKR1B15, DVL3, PPIB, RNF11, WDFY2, SLC35D2, IRF8, BCL2L1, DAZAP2, EMP1, TSNAX, MAP4K1, ADGRE1, SSR4, CARS1, GRIP1, ANKRD23, KCTD2, TUBGCP3, TPPP, CD300LF, ZNF575, ART4, RGS1, GIMAP5, AHCY, ZNF780A, MYOD1, TRPC3, CPLANE2, PYGL, REXO4, NUDT17, ATF7, RARS1, RNF157, DPP3, INCENP, CD14, ACP5, ZNF250, SLC22A17, TPP2, LIF, UBE2N, APOBEC3B, STX16, GPR146, TMEM67, CSF2, KNTC1, TPMT, TTLL13, ASB2, SNX16, TMEM63B, NFATC2, SPRY1, AP1AR, LGALS3BP, PSAP, KRTAP10-9, APOA2, S1PR1, MYC, MYH4, GIMAP4, SOX4, SNX15, TAX1BP3, PDIA6, ZDBF2, RRAGA, TARS3, UBE2L3, REEP5, IREB2, IRAK4, CDK1, UBE2K, HAUS3, NIPAL4, CNR2, EBI3, FAF2, RUNX3, HIVEP1, UNC13B, FCGR1A, WIPF3, STING1, MMD, COQ3, TEX264, PFDN5, SURF4, APBB1IP, FOXM1, TBL2, HBEGF, ZNF451, TBATA, DENND2A, CCR9, CYB5R4, KDELR3, RSAD2, ICA1L, ZFP1, DAND5, E2F7, PRF1, TSPAN4, MRPL23, SAMSN1, TRIM16, ADM, RIC8A, PAXIP1, ACADL, RNF167, SORCS2, VSIG10L, PRSS12, ELN, CELSR1, DPP7, GCNT1, NCALD, NIT1, CHCHD2, CD22, CLSTN2, BARD1, VPS13A, ANKRD24, CTNS, EHD1, LRIF1, STAC2, SLC43A2, ALDH1A1, RBPJ, TLR3, LCP1, DERL1, ABHD12, WDR3, GUCD1, OGFRL1, GPBP1, POLR3K, RRM2, RERE, LMO2, CCNF, PSME2, ICAM2, ID3, TREML4, TRIM11, TSC22D3, PDE4C, UBIAD1, C3AR1, SAP18, TCAIM, SLC46A3, SLC12A2, FAM78A, ST6GALNAC4, EEIG1, HS3ST3B1, COQ9, ACSS2, CFHR1, NR4A1, PLK5, SEC61B, CIITA, DPYSL2, PEX10, FHIT, RYR1, RS1, LRRC58, PMFBP1, BLM, ACSL5, PRSS58, TXNL1, ORM2, CD4, ABRACL, SEC14L2, SAMD11, FAAP100, SLC38A10, SYCP1, RSPH9, KLHDC3, S100A10, MBP, ITGAE, COASY, PSD, GCHFR, USP32, LTBP4, DRG1, INPP1, DENND1A, MYDGF, CABLES1, MVK
Column: 41467_2021_22975_MOESM7_ESM.xlsx-4_Genesets_used-Unnamed_62
Caption: the core eTreg cell genes, including BATF, CCND2, CCR8, TNFRSF18, and VDR, (Supplementary Data **4**)  Supplementary Data 4

Genes (322): CISD2, SLC16A1, UBASH3B, RMDN1, FKBP9, NEDD9, WASF3, LDLRAD4, FURIN, FBH1, CD99, HLF, VSIR, TDRD7, ELOVL5, RRP36, ZBTB40, RRBP1, MCF2L, UBA7, PIGT, C19orf12, RGN, MBP, SPIN2B, HROB, PRSS12, FAM234A, CLSTN3, CNGA1, KRT86, MRPL47, EIF4G3, TMEM208, PDE2A, SYCE2, LYN, TP53INP2, FHIP2A, MRPS5, GALNT9, SDF4, VSIG4, TRAT1, PHF6, RHNO1, TSPAN32, EIF4E3, CIT, UBE2D1, MAN1C1, CLEC2B, E4F1, HCST, PRDX5, ANP32E, SOX21, CDK2AP1, CYB5A, PPP1R26, CBARP, IL12RB2, ZCCHC8, ATOX1, TTLL12, PDGFA, BASP1, POLR3H, ERBB3, CRTAC1, NBPF10, NISCH, RNF40, SERPINC1, INPP5A, KLRG1, TRMT13, DRAP1, NIBAN1, ARG2, ERCC8, SMPD3, GUCY2D, RAPGEF4, MBNL1, PRR5, PTCRA, SLC39A14, RAC2, EPAS1, NR2F6, RFC4, TRAF1, DNAJC16, PAN3, BCHE, MYB, STAT5B, IFI35, ITPKA, CCDC88C, SS18L1, CHST12, TNFRSF4, CMKLR1, TSC22D2, DDX21, RECQL, TMEM87B, ABRAXAS1, VMP1, PDE4D, GIMAP6, GFOD1, SFPQ, CFAP298, SIVA1, LDHA, CX3CR1, PRORP, KLF12, CNIH1, IL13RA1, NDUFAF7, EPHB6, OSM, SACS, APP, ARHGAP22, LHFPL4, FTL, LRRC32, WRN, MOSPD1, ITGAE, NEK6, SERINC3, UTS2R, SDCBP2, SLC15A3, TSPOAP1, SPART, TFAM, POU2F1, CTNNA2, THOC7, CYP7B1, IRF4, DLG2, SMPD2, PRKCQ, MMD, CHMP4B, ZSWIM8, SP6, IST1, ADORA1, CSK, DHX58, DGKE, TRABD, IL7R, KRABD3, KIAA0753, PLEKHO1, NUDT7, TMEM43, KCNK5, SHE, CDK8, DGLUCY, PRPF31, IMMT, GRAMD1C, PILRA, TOB1, FAM131A, NFIA, TRIM32, GBP1, RHOB, PTBP1, CFAP161, MUTYH, ELL2, TMEM106B, YTHDF1, TMEM61, BMAL2, CD83, CRISP1, PARM1, KRTAP15-1, EBI3, CMSS1, ELOVL7, DCTPP1, AVEN, SPON1, TAP1, SAMSN1, SMIM8, CDPF1, CENPE, PRKD3, STIL, USP27X, EHD3, FZD4, MAP2K3, DDX60, BATF, TC2N, PDGFRL, SF1, CD86, VPS41, EXO5, BIN2, IL17RA, SBF2, COBLL1, PYROXD1, INHA, ARHGAP19, L1CAM, TMEM158, BZW2, TSNAX, TNNT2, PIM1, SLC38A8, EPCAM, NIT2, CABP2, NR3C1, GALC, ARL4C, TEN1, GCAT, LYRM9, TACC3, SAR1B, EPDR1, ISL1, PRKAG2, SMARCA5, RRM2, DUSP12, AR, BCO2, KCNK1, ABCB9, PENK, ADSS2, TTLL13, SLITRK5, MTPN, P2RX4, ZFP14, GGA3, DHX33, ARMCX1, PSENEN, PNRC2, CCR6, KAT2B, NLRC5, APOC2, NCBP2, CHTF18, XPC, MAP4K4, SCP2D1, SMG8, NCAPD2, R3HDM2, CBR3, AXIN2, CROCC, IKZF2, GRAMD1B, TMEM154, SPRY1, NTMT1, HIVEP3, ELF1, CARD9, SLCO5A1, PVR, UPF3A, IL1R1, RABGAP1L, HDAC1, ATP7B, LMAN2, IFIT3, IL26, FOXN4, SMIM10L1, RGS14, SELP, ZWINT, TNFSF10, TMEM219, EXOSC9, TCF7, SCN4A, DCLK2, NOAZFP, ZNF222, RSRP1, IL9R, SCN3A, SNX6, GRB10, YIF1A, DENND5B, SUCO, ERCC6L, TANC2, CPEB2
Column: 41467_2021_22975_MOESM7_ESM.xlsx-4_Genesets_used-Unnamed_63
Caption: the core eTreg cell genes, including BATF, CCND2, CCR8, TNFRSF18, and VDR, (Supplementary Data **4**)  Supplementary Data 4

Genes (317): ADH7, SNRPF, ATP6V0D1, BAMBI, IQGAP1, GEMIN8, SUCO, GPATCH2, KLHL38, PTGER4, MED16, ZGRF1, STK38, COA8, DTL, RGS8, KDF1, PHF11, PLAG1, NMI, SUPT20H, AGTRAP, CASP3, IMP4, UGCG, IL18RAP, FASLG, IFITM2, TMEM44, KDELR3, RUNDC3A, ELOVL7, NOC4L, CCL4, GPS2, GRB7, USP32, RPS19BP1, MAOA, ARID3B, PFDN2, MRPL39, MKRN1, JAKMIP1, CSF2, FOXN3, MOCS2, BIK, IL16, NUDT7, CFH, MCOLN3, LAMA3, CXCL13, P4HA1, MED29, SLC22A15, TK1, PDXK, THBS3, REEP5, WEE1, TRIP12, ARHGAP18, SLC10A2, QPRT, ERCC5, CHLSN, H2AC14, PLN, CD8B, NR1H4, RFK, IPCEF1, ST3GAL6, SORL1, CDK5RAP1, TRIB1, ADORA2A, TRIM36, GYPB, MAP3K11, IL17RA, CTTNBP2NL, IL21R, FANCM, TRAFD1, TTLL12, COXFA4L3, PSMB8, HSP90AA1, CDKN2D, NEDD9, MADD, ALOX5AP, GALNT11, ATP6V1D, SEC14L2, NTN1, SYPL1, ABTB2, GGT1, SEPTIN9, IFI16, WNT16, TWSG1, LAT2, TSPAN31, NPHP4, DESI2, DUSP10, BOP1, PITPNC1, GALNT1, ADCY4, PLCB4, HMGB3, SYNGR1, CEP95, GLO1, IFNGR2, LRATD2, ERN1, SUSD1, F2R, KIAA1671, DGKZ, ASAH1, RBSN, ZBTB4, ADCY3, SLC7A10, DOCK8, CACNA1A, CTSW, ARF4, CEP68, BLK, PRMT3, SMARCD2, CS, PDE8B, IL4R, ESM1, GBP2, TNFSF8, TMEM158, ANKRD33B, MINDY1, NUCKS1, SETD2, ACRBP, SPARC, AGTPBP1, JARID2, EBNA1BP2, DDX6, DZIP1, AFF4, SNX20, USP3, PIK3R3, PCBD2, GK5, MRPL55, SLC18B1, SCLT1, CERS6, CACNG3, COL9A2, ERGIC2, PTGES, FMO2, APOBEC3B, SGIP1, CSNK1E, ZBTB33, GALNS, PGP, PWP2, GGTA1, DNAJC11, GLA, ARHGAP42, CLASP2, TOR1AIP1, EPB41L3, ACP1, ZBTB34, TXNIP, FUT8, USP18, CHST13, KERA, WDR46, CLIP4, SPRING1, BNIPL, BCL7B, ATP5F1B, FRMD6, EPHX3, NEDD4, ERMARD, H2BC13, EZH2, STAT1, DAD1, C2CD2, STMN1, DUSP28, EHD4, MAN2A2, NCAPG, TPMT, DYRK2, AHNAK2, PRKAB2, NLRC5, WDR47, HDIP1, CD44, BAZ2B, NUP54, HTR7, ARB2A, PFKFB2, CLK4, RAD51, MYL6B, SPACA1, USP15, SHISAL2B, ANKRD42, PARP16, ZNF101, MMRN1, MIXL1, NOSTRIN, CDHR3, UBE2L6, AATF, TCF4, GALNT10, ICA1L, PRRC2B, CCDC134, IL1R2, RGL1, ABHD16A, PLXND1, MAP3K4, ME2, EVI2A, SRRT, MTMR1, INTS4, ARHGAP25, PYM1, DGKI, PRDX3, RUNX1, CLDN4, VAV2, AMHR2, TTL, SASS6, LIFR, RALGDS, FOXK1, NDRG4, CC2D2B, CD58, NPPC, EFTUD2, DDB1, GBX2, PRR29, GIMAP8, NT5C2, GSTO1, CALHM3, LAMP5, ANXA4, PELO, MPPED2, SQLE, SLC35D1, NRP1, ERC2, RNPEP, CXCL10, FBXO30, CKMT1B, LILRB2, EGR2, PI4K2B, STK4, MAP3K8, FOXO1, IRF1, PIERCE2, COX8C, MYC, UTY, TIGIT, MYO10, ADCY1, CDKN1A, SOWAHC, OVOL3, TGM7, LMNA, NOP56, PTGR2, CD27, C1orf141
Column: 41467_2021_22975_MOESM7_ESM.xlsx-4_Genesets_used-Unnamed_64
Caption: the core eTreg cell genes, including BATF, CCND2, CCR8, TNFRSF18, and VDR, (Supplementary Data **4**)  Supplementary Data 4

Genes (320): DUT, EPSTI1, EEF1AKMT2, ZNHIT6, AP3S1, DLX4, KLHDC7A, SLC35A2, GRIA1, ITGA6, PGLS, CNTN1, CRELD1, PLA2G7, CIDEC, ECH1, TBX21, IL18RAP, HSD11B1, BCL2L13, ITPKB, QSOX1, CCL4, S1PR1, SCCPDH, PIGZ, CYB5B, RNF214, THBS1, ZNF22, PENK, BCLAF3, EIF3L, CRACD, FLNB, CHST15, SMAD3, FASTKD4, DLEU7, PON1, CASP12, TSPAN2, P2RX6, STX1A, TNFSF8, ATAD5, OSBPL7, FABP5, ATF3, MYO1E, PEA15, CENPS, ZC3H12C, MRPL23, GABRR2, SCMH1, CAMK2A, BEX2, ZMYND19, RNF181, TCTA, FSHB, TACC3, PI4KA, RNF19B, NDUFAF6, TIA1, TOP1, CDT1, SIRAL2, TMEM126A, NCOA5, LIF, RNGTT, DAGLB, CENPP, CCND2, PARP16, NEUROG1, PGAP1, PLCB4, GRINA, PAX1, PPT1, C8orf34, TRAM1, ANGPTL2, ARID1A, ACLY, SLC25A51, THOC6, FRMD4A, TNFSF13, IGF1R, KCNH1, MYO9A, GNPDA1, MERTK, APOL6, RASSF2, GGPS1, SLC8B1, PLPP2, STK17A, LITAF, UHMK1, AXIN2, TTC4, FCGRT, DCAKD, AMIGO1, TOP2A, C2orf15, COX7A2L, BBS4, FCER1G, POLR2E, TNFSF10, C20orf202, RPAP2, MRAS, TPI1, MRPL18, TRIML1, NEIL3, NICN1, CAST, GPX4, PDE4D, GLDC, CHCHD5, MASTL, DNAAF4, TENT5C, SAT1, IL1B, EMILIN2, NFXL1, CACNG7, MAST3, PRR13, RAPH1, TEDC1, PTGES2, PARP11, OTOF, EBI3, NR1D2, C4orf36, NPNT, NPC2, UQCRC1, CTSW, TSPYL4, CCDC22, PNMA8A, CEBPB, SLFN13, LDHB, CCL3, BTG3, JADE1, HMGCS2, FAM234B, FKBP1A, KANK3, HEBP2, NDUFA7, NBEA, SIRT4, LAIR2, SCML4, SGSH, S100A13, ARL4D, MBP, LSM3, TP53BP1, SCNN1A, DDC, TYROBP, EIF2S2, PMAIP1, CAND1, BCL2L11, HLA-E, CEP162, AZI2, RPLP1, TSC22D2, STIL, MON1A, S100A11, RASGRP2, RFTN1, DBF4, NUCB2, TRIB2, CTSA, MARK4, PPL, SMAD6, CDC34, CAPN2, DNA2, HCN2, CACNG5, PABPC4, TBKBP1, JOSD1, SUCLG1, CPA5, CD180, SYTL3, XPNPEP2, MICAL2, GABARAPL2, PTPN3, ATF1, ZBED2, MAPK3, CCDC117, BPGM, IL17A, PROSER2, IDH2, SYNE2, KLHL40, TIMM10, HPD, RAD54B, RPL3L, CASP1, TMEM139, FAXDC2, MIF4GD, KBTBD8, RBAK, LONP1, TOP3A, TACC1, PRMT9, HPCA, XKRX, B4GALT5, RFLNB, HSPA2, HPGDS, GHDC, HEMGN, MYC, TTC7A, GINS4, TIPIN, NCF4, CTSH, LRRC75B, RAMP1, ELL3, EVC, TRMO, NCOA1, RPRD1A, IL1A, F2R, KRCC1, ST7, RTL8B, POLE, DNAJC6, BARD1, TSACC, PREX1, TPCN1, ADAM22, APLP2, TMX1, SLCO4A1, PTPRE, CDK5R2, C1orf216, JADE2, EXT2, CDK6, ZNG1B, AP3D1, CREM, DDIT4L, GPRC5B, SCGB1A1, RPS9, KIF14, DSCAM, DAP, AMY2A, CD2AP, MFSD11, DDI2, MMD, MCCC2, RASAL2, HINT1, LPCAT1, ITGB7, PDHX, BAG2, PRDX2, PTPN11, CFAP298, MAN2B1, DRD1, SLC15A3, LACTBL1, DHRSX, PMEPA1, RPS10, NADK, LCA5L, USP18, PHLPP2
Column: 41467_2021_22975_MOESM7_ESM.xlsx-4_Genesets_used-Unnamed_65
Caption: the core eTreg cell genes, including BATF, CCND2, CCR8, TNFRSF18, and VDR, (Supplementary Data **4**)  Supplementary Data 4

Genes (311): TMEM125, DDX60, ADGRL1, TTC12, WIPI2, OAS2, SORL1, MAN2B1, HIF1A, DRP2, SLC16A3, CARD16, GRPEL2, SYCE2, PPP1R14C, FOSB, LAP3, AIF1, HSD11B1, CYSLTR1, PNKD, TSPAN32, TRAPPC12, DUSP1, C2CD2, REEP5, JUNB, CHSY1, TCF20, FAT1, CTCF, SVIL, GPR160, ENPP5, CNDP2, BCL2L1, MDP1, FAM117A, PHTF2, TRIM67, BIK, SERPINB6, DDB1, ADAM8, TAF7, ASCC2, UTRN, AKAP5, CALCOCO1, TOP1, CHRDL2, KIF5B, MFSD12, ZNF608, DDX39B, SYNGR2, YBX1, MB, TMEM140, SMPX, IL17F, CTSL, KNTC1, CALCA, PPFIBP1, CSF2, BYSL, TRIM55, ANKH, ARHGAP17, AREG, GBP5, CDC14A, RSAD2, CLEC10A, BRD9, H1-1, PBX3, GM2A, DHH, KLHL6, MTFR2, IFIT1, KCNA3, HP, LMAN2L, TSHR, CAMK2D, TBC1D13, TBX21, MGAT5, PNRC1, LRRC75A, TAP1, POLR3E, PLK3, CCR6, ICOS, ADPGK, ARHGDIA, GPD1L, HLA-E, TTC9C, TP53INP2, TBC1D21, ANGPTL2, RBM3, ZNF513, NFATC1, CYP7B1, ATP5PO, EIF4G2, RRP15, CCL23, KIF13A, AGFG1, RPL26L1, HACD3, ARL14EP, PJVK, PLCB4, METTL9, WBP1L, KIAA1549L, DNPH1, FKBP15, DOK1, CHID1, MELK, OSTC, ZBTB21, CAVIN1, TPM4, USO1, IKZF4, RCAN3, ANKRD10, SMARCD3, SLC30A4, ADAMTS6, TAF15, RIMKLB, PEG3, EXOC6, ASTN2, MFHAS1, BCL2, CEACAM1, ZNF318, INO80D, GLCCI1, SIDT1, SRSF10, CBFA2T2, LXN, ADRB2, MFAP3L, MYC, EOMES, MX2, PPM1J, CCNE2, R3HDM2, PSMD7, ADARB2, CNN3, MMP14, COX5B, ATG9B, HEMK1, BMP4, AQP7, DYNC1I2, MGAT1, DOHH, ATP2C2, KCNJ16, FKBP9, CLNK, WDR54, TBC1D32, UBALD2, CHMP4A, SCN4B, PDSS1, SHLD1, TMEM126A, ZFP36, MBLAC2, PPHLN1, GRHL2, IFFO1, RGS11, ASCL2, IRAG2, RAD54B, COMTD1, ZNF467, VWA3B, RPF1, EID2, DAPK2, ITPRIPL1, SATB1, LCMT1, EEF1G, SPDL1, NTF4, LRFN1, RNF20, TNFSF13B, EFNA2, MECR, RNASEH2A, EXOC8, ITPKB, TFRC, MYO9A, KAT6A, SLC25A33, NOP56, SYCP2L, SIRT1, CKAP2L, PADI2, GRIPAP1, NDUFA9, TOM1, LUZP1, GBP6, TRIM13, PLAG1, S1PR1, ZBTB25, GRIA3, CCL7, OXSR1, SCP2D1, PSAT1, TXNDC8, RAPH1, RAD50, GRK6, CHD6, IFI44L, H3-4, FRAT1, PTPN6, THEMIS, CELSR3, TNFSF12, COL4A2, REL, MTHFD1, ARPIN, PTTG1, GADL1, NFKB1, LATS1, LAD1, RAD51D, OTUD1, AP2A1, BBS12, ADA, CLN6, GLIPR1, TXNDC16, ARHGAP32, FAM241A, OASL, GEMIN6, SNRPA1, TENT5C, MYD88, YDJC, CD300LG, ATP9A, VPS13D, SSMEM1, LPIN2, WNT8B, ARRB2, ITGAX, CPNE2, TRPC4, SPINT2, TCP11L2, ZNF208, CCR4, TVP23A, APOBEC3H, HP1BP3, ACR, MARVELD1, SDAD1, UBL3, EEF2, TUBA1B, WARS1, ALDH3B1, KIZ, THOC2, ENTPD2, CCR2, BANK1, ECT2, ZBTB18, PTEN, IFI44, PAQR7
Column: 41467_2021_22975_MOESM7_ESM.xlsx-4_Genesets_used-Unnamed_66
Caption: the core eTreg cell genes, including BATF, CCND2, CCR8, TNFRSF18, and VDR, (Supplementary Data **4**)  Supplementary Data 4

Genes (320): LANCL2, COMMD7, DNMBP, DCAF6, SLC25A19, PIM3, FMR1, TSNARE1, TARS1, RHOH, IER2, TPRG1L, DCAF12L1, DENND6A, BTN2A2, SNTB2, B2M, MRPL17, MT2A, CASP8, PDLIM3, SOCS2, SLC40A1, CFAP298, KDM3B, CYBC1, CFAP43, RPAP3, ARSG, RGS16, IKBKB, TDRD7, PTPN13, RPS21, STAT1, VSTM2B, CAMK1D, TRIM54, CCNA2, WDR7, C11orf87, GOLGA7, EEIG1, MYO7A, FBXL14, DPP9, SLC7A6OS, OXSR1, RPS27, PGP, GLRA1, CERS6, CACYBP, MEX3B, ZNF101, SYCE2, SMC1A, ATP1B3, S100A13, ZNF575, YTHDF3, RPP25L, CABYR, AMD1, CCR8, DLGAP5, RBBP4, DIXDC1, RNASEH2A, KLRD1, ENO1, MARVELD2, LRRC42, CDHR3, L3MBTL3, KBTBD6, SH3BP2, VASP, AR, NOX3, SELL, PROS1, FRY, TMTC4, FAM234B, SSH3, NOSTRIN, MATN2, TEC, PDLIM4, UFC1, TMCO5A, RCN3, MAK16, SAP30, TPD52L1, CLPTM1, DLGAP1, KCNN4, KLRC2, THEMIS2, DMBT1, VAT1L, SLC2A9, GATD1, STYX, TRIM59, SERPINB9, FBXO38, THUMPD3, SATB1, SUOX, CIT, ADGRE5, LRRC59, TRIM25, TCF7, CANT1, SHF, PPP1CB, PIM1, NEK2, TFDP1, FIRRM, SLC44A1, MRPL37, MYOZ1, LRRC1, DOCK7, IFIT3, IL21R, TMED10, KHDRBS1, SKAP2, TMEM191C, CD83, PPM1B, ZBTB32, ARNT2, COPB2, PLA2G2E, CMA1, TMPRSS5, ANGPTL2, TMEM120B, PCGF5, ABLIM1, NAF1, GSAP, NFYB, UNC119, HSPA9, SOX4, BDH1, PRSS2, EID1, TMC6, PRKCI, PDE7A, MRPL10, VHL, NEDD4, CRBN, RSAD2, METTL15, LPAR6, CCDC80, GTF2H1, PTPN9, KLB, MYL4, ENDOU, CD38, PRSS16, NCAPH, FAP, SUSD1, CSF2RB, TMPRSS3, PLEKHM3, INSL6, KIT, GCNT1, CYFIP1, RNASE4, NLRC4, SCD, EXT1, NFATC1, MKRN1, SPRY1, TMEM88, COL11A2, DIPK1B, SPC24, ROBO1, TYR, RASA3, MMP7, CHI3L1, EEF1A1, STAT4, RCOR2, PTGES3, CD44, LAPTM4B, UPP2, CITED1, C1QTNF7, TDRP, DUSP5, PTPRJ, CEND1, XRCC5, LRP4, SRPK1, SLC35D2, ADAM8, CFP, ZBED11, NUMBL, PNLIPRP2, UBE4B, FIGNL1, GFI1, FBXO32, CASP7, COMMD6, TOR1AIP1, GCA, CD1D, RPS5, UBXN11, COX4I1, UTP25, CRH, TCAP, MGAT4A, TRIT1, GNMT, PGAM2, HS3ST3A1, CIC, URI1, TTC23L, CPA6, TRIM7, LMO7, KYAT3, COMMD8, LDOC1, UNC45A, GUCY1B1, C2orf15, ZHX3, GMNN, CEP57L1, TUSC2, MAN1A2, SNRPD3, RNF146, DCPS, XKRX, ARHGEF3, CLCN2, MAML2, ATP6V0E1, NRN1, VAPA, TMSB4Y, SDF4, NDUFC2, USP21, TMBIM1, TSPAN33, GZMB, IFNGR1, CFB, VCL, HIVEP2, PTPN14, GRM8, OTUD1, MDH2, TMTC3, TRIM34, GBP7, FADS6, ANG, IFI35, RAB32, SLC25A24, MPEG1, C4orf36, IL1RN, ASXL1, BHLHA9, RRP36, RAC3, TANC2, ZNRF1, RAB39A, FBXO7, NCOR2, CCL13, RRM2B, HRC, ADAM32, SMARCA2, ANXA4, SP1, SEL1L3, DENND11, GYPC, CIMIP5, COMMD2, PHF2, TRIB2, HTATIP2, ATP6V1C1
Column: 41467_2021_22975_MOESM7_ESM.xlsx-4_Genesets_used-Unnamed_67
Caption: the core eTreg cell genes, including BATF, CCND2, CCR8, TNFRSF18, and VDR, (Supplementary Data **4**)  Supplementary Data 4

Paper: PMC8113485 (part 6 of 23)
